Paper: PMC5356777
Gene lists read by software from the paper's tables and supplementary files (Rummagene). Names were converted to human gene symbols, whatever the organism studied; row order is not kept.

Column: oncotarget-08-2037.nxml--GENES
Caption: treatment. There were no significant differences in the expression of BAFF, CD19, FASLG, IL4, CD**3**  Gene expression in TB group over 6 months of treatmentLog2 Fold ChangeAPRILIL5RATLR9IL4IL35FASLGFCGR1ABAFFTNFCD38CD19STAT6
Genes (10): CD19 CD38 FASLG FCGR1A IL4 IL5RA STAT6 TLR9 TNF TNFSF13B
